Source: Rummagene, which extracts columns of genes from supplementary tables. Genes are given as human symbols even where the study used another organism, and not in the table's order.

Genes (11): GUSB IDS HYAL1 HGSNAT GALNS ARSB GLB1 NAGLU GNS IDUA SGSH
Column: fcell-08-540726.nxml--Mutated_gene
Caption: and subtypes of MPS distinguished (Tomatsu et al., 2018). They are characterized briefly in **Table 1**  MPS types and subtypes (according to Tomatsu et al., 2018), and previously reported proteasomal changes in MPS cells (references provided in the last column)IDUAIDSSGSHNAGLUHGSNATGNSGALNSGLB1ARSBGUSBHYAL1

Paper: PMC7606483
